Paper: PMC7704572 (part 2 of 2)
Source: Rummagene, which extracts columns of genes from supplementary tables. Genes are given as human symbols even where the study used another organism, and not in the table's order.

Column: NIHMS1614662-supplement-1614662_Supp_Tab6.xlsx-IPC-Unnamed_4
Caption: and 663 SIPs in RG, IPCs, eNs, and iNs, respectively (Extended Data Fig. 5d; **Supplementary Table 6**)
Genes (271): COG1 SOCS1 BCL9 SORBS1 PTPRG NAV1 BARHL1 SDC3 POMT2 KLHDC10 KCNB1 CAMK2N1 LIPG OTX1 RHOB TGIF1 NCOR2 TFAP2C ASIC1 SLC25A39 MGAT5B DPYSL3 AHDC1 STK17A EFHC1 SMAD7 MPPED2 NPAS3 PFN2 TAOK3 GSE1 CDC42EP3 CPEB4 BCL9L SPATS2 GLI3 MEIS2 SRXN1 CHST11 ROBO3 SAMD4A RPL7L1 CDK5RAP3 UBAC1 HEXB PLEKHA6 GPC1 MYC SLC22A23 QKI POP7 CDK12 SNRPE KCNIP2 TMEM178B TRIM2 ST8SIA1 ISLR2 FJX1 FOXO3 RHOF PLXNA4 ARID5B RND3 ZNF423 DOK5 MAT2A WNT7B DHX8 PSMG4 VAV2 DISP3 NTMT1 NEIL2 DACH1 MRPS27 IGFBPL1 DAAM1 TUBA1C SIK2 SLC17A6 AP1G2 KLHDC8A NFATC4 ATP5MC2 TUBB2B INHBB DPF3 SRP9 PFDN4 PRKCE ZBTB16 DPYSL2 ZNF329 CMIP PAX6 ZNF703 TM2D3 MARCKS PIGV PRELID3A TUBB2A ABTB2 TPP2 OLFM1 SORT1 THBS1 NRN1 SEMA4C MGAT5 CNR1 CDH23 TGFB3 SLC16A11 TRIM9 BOD1 NUDT2 CDKN1B STOX2 HES1 HS3ST1 CRB2 SCYL1 CELF2 ZNF609 TCF4 SRGAP3 MSI2 TOX3 POU3F2 MED13L KCNH7 POU3F3 SLC17A7 KCNN3 KCTD15 KCNC1 ATP2B4 NEO1 ENC1 FOXN3 YWHAZ NEDD4L EOMES KIF26B NCDN ARHGAP21 TRIO PTPRZ1 KCNA2 TMTC2 NFIB JADE1 CDK5R1 CNTFR ADAMTS6 ZBTB18 ADCY4 ELP6 NRG1 MRPS23 WNT7A GPR3 RAI1 CALM1 GLUL XXYLT1 PLXNA2 MEGF10 RASGEF1B CHRNB2 INSM1 LSG1 EXTL3 NSG2 NFIA ZNF839 UBE2Q1 DPYSL5 ROBO1 ROBO2 SMARCC1 MN1 UTP11 KIRREL1 IRF2BP2 FAM178B FAM174B CORO2B ZNF608 NYNRIN LRP4 GLI2 TENM4 SLC34A1 B9D1 SOX4 FAM53B PLA2G1B NPL SRSF5 NFIX AUTS2 TSPAN18 GPR19 PPP2R1B IGDCC3 MLLT3 SRGAP1 CCND1 C11orf58 PCDH1 HUNK NOS1AP BMI1 MXD1 MDGA1 BCL11A KCNQ3 ZNF462 EVA1C CUX2 SEZ6 CDC6 PBXIP1 NEUROD2 FAM91A1 HSPA9 ARL4C OTUB1 TRIB1 GPRC5B NGDN MEX3B VCAN DLGAP1 CELSR1 NEUROG1 RAD9A TBL1XR1 MACF1 TLE6 PIM1 MAML3 ZFHX2 TLE3 TMEM108 AHCYL1 TMEM158 SKIDA1 ATOSB UNC5A KAT6B CECR2 CREB5 LHX2 SSBP3 ZFHX4 PITPNC1 SOX6 FOXG1 FBXL14 ZFP36L1 DPCD TRAPPC9 TBR1 MTSS1 WIPI1 EPHB3 IGSF8 CTDSP2

Column: NIHMS1614662-supplement-1614662_Supp_Tab11.xlsx-AD-Unnamed_4
Caption: resource for linking GWAS variants to their target genes (Extended Data Fig. 7c, d; **Supplementary Table 11**)
Genes (26): CLPTM1 APOC1 APOE STAG3 NYAP1 CLU CEACAM20 SCIMP PPP1R35 TOMM40 PPP1R37 APH1B AGFG2 PICALM ALPK2 SCARA3 EPHA1 APOC2 ABCA7 ADAM10 GPC2 B4GALT3 APOC4 LRCH4 BLOC1S3 SORL1

Column: NIHMS1614662-supplement-1614662_Supp_Tab11.xlsx-AD-Unnamed_6
Caption: resource for linking GWAS variants to their target genes (Extended Data Fig. 7c, d; **Supplementary Table 11**)
Genes (15): SCIMP SCARA3 APOE STAG3 ADAM10 CLU NYAP1 LRCH4 ABCA7 TOMM40 PICALM APOC1 APH1B EPHA1 SORL1

Column: NIHMS1614662-supplement-1614662_Supp_Tab11.xlsx-ADHD-Unnamed_4
Caption: resource for linking GWAS variants to their target genes (Extended Data Fig. 7c, d; **Supplementary Table 11**)
Genes (7): SZT2 DUSP6 PTPRF ST3GAL3 SLC6A9 KDM4A FOXP2

Column: NIHMS1614662-supplement-1614662_Supp_Tab11.xlsx-BIP-Unnamed_4
Caption: resource for linking GWAS variants to their target genes (Extended Data Fig. 7c, d; **Supplementary Table 11**)
Genes (14): JADE2 CNNM4 SUGP1 HLF YJEFN3 LMAN2L TSSK6 TENM4 GATAD2A MAU2 FADS2 ZSCAN2 CILP2 NDUFA13

Column: NIHMS1614662-supplement-1614662_Supp_Tab11.xlsx-BIP-Unnamed_6
Caption: resource for linking GWAS variants to their target genes (Extended Data Fig. 7c, d; **Supplementary Table 11**)
Genes (7): JADE2 CNNM4 CILP2 LMAN2L TENM4 YJEFN3 SUGP1

Column: NIHMS1614662-supplement-1614662_Supp_Tab11.xlsx-IQ-Unnamed_4
Caption: resource for linking GWAS variants to their target genes (Extended Data Fig. 7c, d; **Supplementary Table 11**)
Genes (310): DHRS11 MAST3 PITX3 TET2 HTR1A GNL3 BCL11A KCNH7 MTMR2 HIGD1B DBN1 MYBPHL FBXL17 IMPDH2 ZNFX1 SGF29 SOX14 NTRK3 PCCB KLC1 DCAF16 GATB UBA7 FAM180B CSE1L SLC39A8 TRIM37 TANK RABEP2 ACO2 DHH MEF2C PHF5A CLN3 SULT1A1 SYPL2 PITPNM2 RUNX1T1 CLSTN2 NPM3 HDGFL2 ARFGEF2 PREX1 POU3F2 SORT1 DISP2 GLCCI1 TCF20 RBL2 NUP160 HMGN1 ATXN1L AMIGO1 SLC22A23 PLK2 NCAPG ABCB9 CALU PEF1 LYZL1 DPH2 WRN EXD2 CHST10 SYT1 IGIP PTCH1 PPA2 PCDHA2 GAD1 PPM1E TTC29 AP3B2 TSHZ3 EEA1 NDUFS3 SEMA3F ZNF800 PCGF3 NFIX COA8 NFATC2IP UBE2M PIGW KLHDC8B CALN1 ZNF821 KMT2D GMPPB PFKFB4 SCG3 SHISA9 SREBF2 TMEM170B RBM6 ATP2A1 GRID2 PRKD1 CRAT AUTS2 QRICH1 STAG1 GNAI2 GPT HCRTR1 CACNA2D3 ST3GAL3 PSMA5 TRIM28 CYB561D1 NKIRAS1 TEX44 NICN1 CEP57 HNRNPA1L3 TEX14 ARHGAP15 ATP23 LDB1 HPS6 OGFOD2 ARPP21 JMJD1C CYSTM1 CELF1 ARMH3 NFKB2 NEGR1 AMT VAC14 IP6K1 CENPM PCDHA3 IER5L TRAIP GPR26 RNF123 DDN AFG1L EPHA3 RAPSN IK SYNGR1 CD19 ARF5 AKAP6 NPY TMEM160 TNRC6A DALRD3 FGF8 PTPRF APEH P4HTM PLCL1 DPP8 OGA DLL4 LAMB2 IPO13 SHISA4 MYO6 BANK1 IP6K2 IVD STAU1 GLT8D1 MAN2A1 C3orf62 LRRC14 IST1 HABP4 DAG1 NFS1 PCDHA1 PSMG1 DCC TUFM MZF1 SIX3 CELSR3 CDC42 FOXO3 MON1A NAGA PRKAG1 NKX2-1 FOXP1 MST1 RHEBL1 CADM2 CDH8 GGNBP2 GATAD2B TAB1 NT5DC2 AKTIP CAMKV RECQL4 SH2B1 EFL1 C1QTNF4 RBM39 COL11A1 UQCC5 EXOC4 NOVA1 NKX2-8 SPCS1 BAHD1 IGSF9B MTMR4 BSN PIK3R2 PTPA UBE2E1 NDUFA2 PRKAR2A GLDN SPNS1 SORCS3 NCKIPSD B4GALT2 ELAVL2 LRRC4 PLCL2 TRIM27 IGF2BP1 CHMP2A GALNT16 KCNIP2 PMM1 DDX27 SLC27A5 CWC22 DOLPP1 FAM76B PCDHA7 ATP1B3 HARS1 NCAM1 PSD PCDHA4 PPIA SND1 GBF1 FLRT1 CKB RBM5 IPO9 LONRF2 BRWD1 MTCH2 LCORL PCDHA5 TAPT1 MST1R GCC1 ROMO1 ZNF638 FOXO6 ZNF311 FAM184B PCDHA6 ATXN7L2 MGAT3 NREP HBEGF PRR7 SLC7A6 ZMAT2 GPD2 NR1D2 SLC38A3 HARS2 MARK3 ARTN GNAT1 AFF3 PPP1R3C FAM193A ZNHIT3 DPP4 COL16A1 WDR6 PFDN1 THSD7B USP4 PCDH17 ALMS1 RHOA CCDC134 RPL15 ATXN2L IL20RB WDR55 GRIN2A TMOD2 NEK4 DPYD FSIP2 PBRM1 IHO1 CUEDC2 ARL6IP4 GRK6 ESRRG ZBTB45 PAM FOXH1

Column: NIHMS1614662-supplement-1614662_Supp_Tab11.xlsx-IQ-Unnamed_6
Caption: resource for linking GWAS variants to their target genes (Extended Data Fig. 7c, d; **Supplementary Table 11**)
Genes (190): CEP57 ZNF311 NDUFS3 STAG1 UBE2E1 DHRS11 HBEGF ZBTB45 PTPA EEA1 ZNFX1 TMEM170B CALN1 SEMA3F IP6K1 GATB IPO9 PREX1 LRRC4 IVD BCL11A ARTN SLC27A5 PIK3R2 ARFGEF2 TAB1 NEGR1 TRIM28 TNRC6A P4HTM TSHZ3 AP3B2 HABP4 SLC7A6 PPIA HPS6 JMJD1C CDH8 WDR6 ATXN7L2 PFDN1 FGF8 PTPRF DPP4 LCORL CRAT DDN CYSTM1 AUTS2 ZNHIT3 PEF1 IMPDH2 TANK PRKD1 SYT1 DLL4 SHISA4 PCDHA4 CHST10 COA8 ZNF800 CELF1 NCAPG SLC38A3 MYBPHL MGAT3 PCDHA6 GPR26 SREBF2 SULT1A1 TRIM27 NFIX ACO2 IK CACNA2D3 RABEP2 TET2 DAG1 PCDHA1 HCRTR1 ATXN2L ATP2A1 SLC22A23 KLC1 DPP8 SORT1 DBN1 MEF2C QRICH1 ATP23 TRIM37 MZF1 NKX2-1 NCKIPSD HNRNPA1L3 TMEM160 MON1A SGF29 SCG3 PPM1E PITX3 NFS1 LDB1 NFKB2 PRKAR2A RBL2 LYZL1 RBM39 KLHDC8B TRMT61A OGA RBM5 RUNX1T1 AMIGO1 RHEBL1 PITPNM2 PCDHA5 PTCH1 MTMR2 COL16A1 DISP2 BRWD1 GNAI2 DCC RBM6 POU3F2 KCNIP2 DDX27 PSMA5 KMT2D IER5L PPA2 DPYD CADM2 COL11A1 MARK3 SH2B1 GNAT1 GRK6 MTMR4 GBF1 NEK4 MTCH2 ELAVL2 IPO13 PCDHA7 ZMAT2 TRAIP GLCCI1 C1QTNF4 PRR7 FOXO3 IGSF9B MAST3 IGF2BP1 THSD7B LONRF2 APEH GATAD2B GPD2 ABCB9 CKB AKTIP USP4 NR1D2 IP6K2 SPNS1 ZNF638 CAMKV GAD1 PRKAG1 ALMS1 MST1R EXOC4 FAM193A PCDHA3 SYPL2 DOLPP1 STAU1 SND1 ARMH3 NUP160 PCDHA2 PSD PCGF3 RNF123 NFATC2IP CSE1L PSMG1 UBA7

Column: NIHMS1614662-supplement-1614662_Supp_Tab11.xlsx-MDD-Unnamed_4
Caption: resource for linking GWAS variants to their target genes (Extended Data Fig. 7c, d; **Supplementary Table 11**)
Genes (59): NKAPL H4C4 ZSCAN31 CKB ABT1 H2AC7 DRD2 TMEM106B H2AC4 H3C3 AREL1 ZKSCAN8 H2BC14 KLHDC8B ZSCAN16 H4C13 H4C9 H1-2 H4C1 H1-5 ACVR1B HFE BTN3A3 FHIT H2AC16 ERBB4 ZNF184 H3C8 CTTNBP2 ZKSCAN3 HMGN4 PRSS16 BTN1A1 H4C11 H2BC15 BTN3A2 COA8 H4C12 H2BC17 KLC1 H3C10 H4C8 H2AC1 OR2B2 ZSCAN26 H2BC13 BTN2A2 MRPL46 SLC12A5 H2AC14 BTN2A1 TCF4 BTN3A1 NCOA5 H3C11 H3C12 ZSCAN12 H2AC6 ELAVL4

Column: NIHMS1614662-supplement-1614662_Supp_Tab11.xlsx-MDD-Unnamed_6
Caption: resource for linking GWAS variants to their target genes (Extended Data Fig. 7c, d; **Supplementary Table 11**)
Genes (32): CKB H4C9 H4C11 KLHDC8B TRMT61A BTN2A2 BTN3A1 OR2B2 H4C12 ZKSCAN8 BTN2A1 ZSCAN12 KLC1 ZNF184 BTN3A2 HMGN4 BTN1A1 ZSCAN16 ELAVL4 ZSCAN31 H4C4 TCF4 CTTNBP2 ABT1 NKAPL ZKSCAN3 ACVR1B SLC12A5 NCOA5 COA8 H2AC16 TMEM106B

Column: NIHMS1614662-supplement-1614662_Supp_Tab11.xlsx-SCZ-Unnamed_4
Caption: resource for linking GWAS variants to their target genes (Extended Data Fig. 7c, d; **Supplementary Table 11**)
Genes (230): SETD6 TSSK6 AMBRA1 ATP2A2 TBC1D5 ZSCAN16 XRCC3 ZDHHC5 PLPP5 SF3B1 SREBF2 MGAT3 STAG1 NMB H4C1 TLCD3B WBP1L RAI1 IRF3 SHMT2 REEP2 DNAJC19 BTN3A2 H3C8 CREB3L1 ZNF184 ZSCAN31 GATAD2A H3C3 SMDT1 ZNF536 SUFU PHETA2 MPHOSPH9 SATB2 H2AC16 HSPE1 DGKZ KCTD13 H2BC12 SCAF1 MSL2 IMMP2L H2AC1 EP300 BTN2A1 MAP3K11 PRKD1 H3C11 COA8 GIGYF2 H4C11 CLP1 H2AC7 H4C2 SUGP1 H2BC3 TMEM219 PLCL1 RFTN2 SDCCAG8 INO80E CTNND1 GID4 PRSS35 H3C10 NDUFA6 MAU2 NRGN TCF4 BTN3A1 HSPD1 H3C2 PCNX3 MSRA H3C6 OGFOD2 ABCB9 HMGN4 CDK2AP1 CTNNA1 OR2B2 TSNARE1 RBX1 EFL1 RERE H1-5 H4C13 DMTF1 CENPM PPP1R16B PRR12 VSIG2 SNX19 PLCL2 NMUR2 ARL6IP4 H2BC5 PLEKHO1 DPYD MAD1L1 H2AC14 SLC32A1 GPM6A MARS2 H4C12 H4C9 ZKSCAN8 ZFYVE21 YJEFN3 H2AC6 DRD2 KMT5A H2BC17 IP6K3 FURIN PPP2R3A CHRM4 WDR82 MTRFR ZNF592 ZKSCAN3 H4C4 ZSWIM6 L3MBTL2 BCL2L12 SNORC H2BC14 COQ10B GDPD3 HFE TAOK2 IFT81 H2AC11 PPP2R2A MOB4 ZSCAN12 PPP4C MSANTD2 NAB2 NAGA SRPK2 ABT1 LPAR2 SRR NKAPL H3C12 FES FXR1 PLA2G15 NGEF AP3B2 SMG6 ETF1 MAIP1 ZSCAN2 DOC2A KMT2E CACNA1I CARMIL1 LRP4 PRSS16 ACTR5 ZSCAN26 SBNO1 ADAMTSL4 WDR73 RPS19BP1 PAK6 AKT3 BTN2A2 IGSF9B SREBF1 BNIP3L LETM2 CHRNA5 MDK RAD9B PPTC7 PAH FGFR1 MLN TCTN1 DDHD2 H4C8 LEMD2 AS3MT H2BC13 STAT6 H3C4 H2AC4 GPN3 NT5C2 SPATS2L KDM3B H2BC15 VPS45 PBX4 TCF20 H1-6 H1-3 CHRNA3 BTN1A1 GABBR2 CNNM2 ARL14EP FTCDNL1 ESAM CILP2 HSPA9 NOSIP PITPNM2 NSD3 PRRG2 PLCH2 C2orf69 EMX1 ANKRD44 SELENOH ARPC3 H1-2 CLU IREB2 BTN3A3 TNFRSF13C HIRIP3 KLC1 H4C3 NDRG4 NDUFA13

Column: NIHMS1614662-supplement-1614662_Supp_Tab11.xlsx-SCZ-Unnamed_6
Caption: resource for linking GWAS variants to their target genes (Extended Data Fig. 7c, d; **Supplementary Table 11**)
Genes (153): H4C2 ABCB9 STAG1 PPP2R2A H4C8 PBX4 BTN1A1 MAU2 CENPM COQ10B TCF4 RERE PITPNM2 H1-2 SDCCAG8 ZKSCAN8 ZSCAN16 DMTF1 SREBF2 WDR82 PLPP5 GID4 ESAM H3C3 IGSF9B MAD1L1 H4C11 XRCC3 GATAD2A GIGYF2 SMG6 H4C3 CILP2 PRR12 ACTR5 MTRFR KLC1 LRP4 L3MBTL2 DOC2A MARS2 GPM6A ZSCAN31 SCAF1 H2AC16 PAK6 MAP3K11 STAT6 FURIN SF3B1 BTN2A2 ETF1 ZSCAN2 TAOK2 BCL2L12 VSIG2 MDK PLCL2 IFT81 LPAR2 SUGP1 C2orf69 WDR73 PLA2G15 TLCD3B NDUFA6 NSD3 NKAPL PLCL1 CTNND1 DDHD2 KCTD13 AMBRA1 IP6K3 CHRNA3 CHRNA5 ATP2A2 LETM2 ZDHHC5 HFE MGAT3 EMX1 SHMT2 SETD6 H1-3 KMT2E OR2B2 HMGN4 H4C12 CLP1 H1-6 VPS45 SMDT1 TBC1D5 TCTN1 ANKRD44 INO80E KMT5A ZNF184 IREB2 CLU SBNO1 SRPK2 FES RFTN2 CREB3L1 CTNNA1 SNORC ZFYVE21 NRGN TMEM219 BTN3A1 HSPD1 NMB NOSIP AS3MT CDK2AP1 CNNM2 ZKSCAN3 ZSCAN12 LEMD2 NAB2 FXR1 MSL2 ARPC3 SPATS2L YPEL4 NGEF GDPD3 MSANTD2 NDRG4 REEP2 NT5C2 BNIP3L BTN3A2 DNAJC19 WBP1L TNFRSF13C ABT1 H4C9 GABBR2 BTN3A3 COA8 FTCDNL1 RAI1 TSSK6 H4C4 BTN2A1 YJEFN3 MPHOSPH9 HSPA9 H3C6 PLEKHO1

Column: NIHMS1614662-supplement-1614662_Supp_Tab7.xlsx-Genes-Supplementary_Table_7_Genes_and_enriched_GO_terms_for_distinct_developmental_trajectories
Caption: processes in RG, IPCs, and eNs (groups 1–3) (Fig. 4a; Extended Data Fig. 7a; **Supplementary Table 7**)
Genes (262): RPS27L ABHD3 SNAPC5 CTDSP1 DR1 TMEM218 LRATD2 HSPD1 H1-0 AMZ2 EPHB3 GAS1 KCNJ10 CDIP1 LSM4 EEF2K ZFP36L2 CDH23 POFUT1 PHYHD1 FGFR1 KCNK10 UMAD1 PEG10 NUDT6 NAALADL2 PTN LRP10 WSCD1 PAX6 SUOX FAM47E AEN CPT2 IKBIP PRMT2IP TGIF1 SOCS1 TFAP2C ZMAT3 TCF7L1 SOX1 SNX3 ZIC2 B3GAT2 PRELID3B PDCD4 ATP1A2 MT3 PROSER3 ADAMTS6 HSP90B1 DGKA SHROOM3 ABI1 OAF IFT25 MT2A DACH1 TBC1D1 CYP20A1 SAMD4A ITGA2 CDK10 INPPL1 CRB2 TRAF3IP2 NUCB1 VAT1L SOX21 SLC25A48 TMEM106A MAT2B TFRC DNAI1 CBR3 DARS1 XYLB ZNF438 THSD4 NDUFC1 MIS18A JAG1 ZFHX4 GRN MEGF10 LHX2 RPA3 DPM2 ZIC5 AFF1 SLC4A4 CAMK2D MAML2 FNDC3B METRN PIGF ETV1 CD63 SMAD3 CCDC86 SLC25A25 TMEM132C PRTFDC1 PDLIM3 NHERF1 SOX2 METTL25B LMO1 PCK2 RAD51B GLI1 PARVA MOB3B CNTFR NUFIP2 ARHGAP5 GAD1 TRAM2 SPATA13 NRG1 IGSF11 SCARA3 WDR18 CNGA3 HNRNPF PLPP3 PRKD1 ATF1 TMEM17 CKS2 CREB5 TMEM51 RFX2 SESN3 OTX1 ADHFE1 GSTM4 LRRC58 S1PR1 DSN1 SP8 CDC14A TXN2 SLC24A3 CDON BHLHE40 CDK6 PDE3A LRIG1 PIK3CB NFE2L2 MRPS28 NUDT4 MSI2 EFNA4 LRRC1 PRICKLE1 ENKD1 RGMA TMEM170A FAM187A TOB2 EVA1C SOX9 CDH20 DNMBP TP53 RHOC STOX2 PSENEN HSDL2 IQGAP2 SPRY2 EFCAB14 LRP4 HSPE1 C19orf53 PSRC1 TRIB1 ABAT LTBP1 PXN BMP7 NR2E1 RAB3GAP2 ATP6V1E2 FABP5 RPL26L1 CCDC40 MSI1 GPR156 BCCIP NRARP C2orf92 PEF1 COMT SORBS3 LMO2 HMGN3 SEMA6A LRRC42 CIRBP GALNT16 UNC119B MERTK HEY2 CBL HES1 SYT11 HAPLN3 STAMBP TARS1 RHPN2 EPHB4 EGLN3 NFKBIA ERF CASZ1 HSPB6 ZFP36L1 TPP1 FAM184B CXCR4 HSF1 POLR2L CPNE2 TMEM163 GNPDA1 SETD5 ELP4 PHYHIPL PHLPP1 OXNAD1 NPAS3 H2AX NOTCH1 RMI2 MEIS1 BLOC1S5 TMEM132D SALL1 SLC1A3 FZD8 GAB1 STAT3 AKAP12 ZCRB1 TWSG1 ID4 WHRN FSTL1 ZNF784 PLXNC1 TNS1 QKI PTPRG INHBB ABTB2 AHNAK RHOQ MAST4

Column: NIHMS1614662-supplement-1614662_Supp_Tab7.xlsx-Genes-Unnamed_1
Caption: processes in RG, IPCs, and eNs (groups 1–3) (Fig. 4a; Extended Data Fig. 7a; **Supplementary Table 7**)
Genes (261): MAPK7 FOXN3 CUX1 NDUFAF6 CMC1 TROAP WDR74 HDAC9 SEMA4C ZDHHC22 NFKBIE LMNB1 HECW1 NSMCE2 SORBS2 MYC SSTR2 HNRNPUL2 TTF2 DLL3 RAB26 ZNF530 ITPRIP MTCL2 FMNL3 AP4M1 CFL1 CKAP5 GTF3C4 ALDH16A1 TTYH2 TRIL FPGS HECTD4 CBX2 PLCB1 POLR2B YIPF3 EIF4A1 TAF5 CLSPN SLC35G1 PLK3 UBE2T PLCB4 SRP14 SOX4 CCND2 ITFG2 RAB4A FRMD6 NRP2 APAF1 PLEKHF2 MCM7 STK32A HMGB2 TIMM50 SPATS2 TMEM258 TEX9 KDM2A SMARCC1 HPCAL1 GRAMD1B BSCL2 APLF TP53INP1 NTMT1 CEP44 FTSJ3 SIK2 FOXN2 ING4 ZNF254 HILPDA MMP16 RYBP PCNA NUSAP1 TTLL5 FOXRED1 SMAD1 DDA1 EIF3L SUGP1 TMEM158 ZNF114 ZNF184 RPS26 CPEB2 SRPRA NHLH1 CHRNB4 ZNF292 STAP2 ZNF423 KCNH1 PLCL2 KCTD16 APEX1 CDC42EP3 FNBP1 LZTS1 SVIL QRICH1 RBM6 SMC4 SEZ6L NPRL2 KIF22 QSOX2 NASP ZFTA GTF3C1 VRK1 DUSP10 RPL14 ALG5 REC8 MFAP4 MTA2 NCSTN MED9 SART3 TEAD2 GLYCTK ROBO2 TRIM35 CLEC16A NF1 ZXDC ING3 GPR176 DHX30 ZNF189 NRN1 DDX55 RNASEH2B NKAIN3 NYNRIN TRIM52 ACVR2B NRF1 SLC8B1 SRRT E2F2 SLC39A11 GANAB ELMO1 KCNQ3 BCAR1 SLU7 RRM2 ENAH VAV3 TEP1 CASP8AP2 RNF20 SP3 SLC17A6 PBX3 LDB1 DEPDC5 HES6 AKIRIN2 RAD18 PDS5B KNSTRN NCAPG ZGRF1 PUS3 ELAVL2 TTC9C NDUFS2 BRD8 RNASEH2A SRSF5 PIH1D1 NPR3 USP19 GADD45G ZSCAN16 FRYL H3-3A CLPB PENK MTAP XKR7 GFRA1 RAD51AP1 CCNE2 RPL30 BAZ2A TTF1 GOLGA8A MARK2 PPP2R5C ZNF148 MAP2 CTR9 RBP1 NEK2 BRPF3 SFPQ KCTD15 GPR146 KCNN1 CEP350 UQCRFS1 COPA SZT2 CNTROB NEUROD4 SUSD6 FXR1 HMGB1 ZKSCAN8 EIF1AD LRP8 MAML3 TRAPPC9 CCDC14 VANGL2 DCAF1 IGFBP2 EOMES HNRNPA1 HNRNPA0 TIMCC SUPT5H ZSCAN20 INTS8 ERCC5 PALM2AKAP2 NEUROG1 E2F3 PSMD14 ARHGAP26 RAB28 MRPL14 KCNH7 RASGEF1B TIFA DTL ELAVL4 SDC2 GAS2L3 TMTC2 SNRPE INTS7 PRP4K PPP1R17 DMRTA1 PRR14L HNRNPK KIF20A FOXP4 OGA GPRC5B ZFP91

Column: NIHMS1614662-supplement-1614662_Supp_Tab7.xlsx-Genes-Unnamed_2
Caption: processes in RG, IPCs, and eNs (groups 1–3) (Fig. 4a; Extended Data Fig. 7a; **Supplementary Table 7**)
Genes (99): PGAP1 MYO5B NEUROD6 SCD5 TSPAN17 TIGAR SLA PHACTR1 CARMIL3 LINGO1 TLE3 ITGA9 TBC1D2 WDR86 PREP ADRA2A LRRC7 SOBP BHLHE22 YWHAZ C1orf216 TBR1 HS3ST1 SATB2 SLC16A14 EFCAB7 RIMBP2 THRA CUX2 RBM18 RGS14 SYT5 GPR153 PDE2A EPHA3 DPY19L1 NAV2 NHSL1 FEM1B TULP4 RUNX1T1 NRP1 MPPED1 ENOX1 SLC16A13 YBX2 KCNK2 FMNL2 VILL TRMT9B HID1 NEUROD2 ST8SIA2 IER5L LRRC49 SOX5 ANKRD44 RELL2 SLC38A1 PTPRD ZC2HC1A KLHL29 ZFYVE28 SRRM4 PPP2R5B IGSF21 CTTNBP2 OLFM1 SLC17A7 SESN1 SYT4 UBE2QL1 MTMR4 CHD3 ELP1 PUM3 GPR12 SHB NEFL TP53I11 MN1 CACNA1A GRIA1 STX3 HAPSTR1 VSTM2L KCNB2 ACOT7 PHACTR3 ELFN2 RHOU TMEM151B TSHZ3 ISLR2 AMER2 MTSS1 DTX1 AUTS2 KDM6B

Column: NIHMS1614662-supplement-1614662_Supp_Tab7.xlsx-Genes-Unnamed_3
Caption: processes in RG, IPCs, and eNs (groups 1–3) (Fig. 4a; Extended Data Fig. 7a; **Supplementary Table 7**)
Genes (47): MTCH1 GLMP SERPINH1 COX8A SLC6A9 SERP1 NDUFAF8 UBXN8 MANF HSP90AA1 STN1 UQCC3 VEPH1 NLRX1 NTNG2 TMEM115 DDX54 IGDCC4 ARL6IP6 ANKRD35 HSPA8 RND1 THAP10 HAT1 TRIP6 BTBD19 H2AC7 HEMK1 ADSL MRPL24 SHC1 SZRD1 SELENON PPDPF UNG ENGASE TAB1 ATF4 H3C3 AURKAIP1 NUAK2 ZIC1 RPS2 ABHD4 PPIB CKS1B ARSG

Column: NIHMS1614662-supplement-1614662_Supp_Tab7.xlsx-Genes-Unnamed_4
Caption: processes in RG, IPCs, and eNs (groups 1–3) (Fig. 4a; Extended Data Fig. 7a; **Supplementary Table 7**)
Genes (37): AAK1 EFNA2 ABCA7 ACVR1B PODXL2 TOMM40L DPF1 CDKL1 PPFIBP2 DUSP7 IDH3A CLSTN3 IKZF4 MOSMO SPON1 CES4A DISP2 RNF44 CAMSAP2 CLASP2 ACTR5 TMEM108 ACTL6B CHN1 MRTFA SEMA6C GGT7 C19orf12 PCDH17 ZNF341 FAM171A1 DNAJB5 SLC2A9 PTK2B FRAT2 CCDC107 MYL12B
